Paper: PMC11116564
Source: Rummagene, which extracts columns of genes from supplementary tables. Genes are given as human symbols even where the study used another organism, and not in the table's order.

Column: Table_1.xlsx-Sheet1-Supplementary_Table_1_Genes_Upregulated_in_Both_Mesenchymal_and_Microglia_Cells_in_PDR_Compared_to_Controls_and_Their_Expression_Levels_in_Mesenchymal_Cells; Table_2.xlsx-sheet1-Supplementary_Table_2_Genes_Upregulated_in_Both_Mesenchymal_and_Microglia_Cells_in_PDR_Compared_to_Controls_and_Their_Expression_Levels_in_Microglia_Cells
Genes (38): FTL, HLA-DRA, ATP5PD, TMSB10, ACTB, ATP5ME, FN1, IFITM3, S100A4, ATP5F1B, FTH1, TMSB4X, ATP5IF1, ATP5MJ, ATP5F1A, IFI27, ATP5PB, ATP5MC2, ATP5MG, ANXA2, ATP5MK, ATP5MC3, ATP5PF, IFI6, MT2A, B2M, RTF2, SPARC, CTSB, TPM4, A2M, RTRAF, ATP5MF, CST3, ATP5F1C, ATP5F1E, ATP5PO, ATP5F1D

Column: Table_3.xlsx-sheet1-Supplementary_Table_3_Genes_Downregulated_in_Both_Mesenchymal_and_Microglia_Cells_in_PDR_Compared_to_Controls_and_Their_Expression_Levels_in_Mesenchymal_Cells; Table_4.xlsx-sheet1-Supplementary_Table_4_Genes_Downregulated_in_Both_Mesenchymal_and_Microglia_Cells_in_PDR_Compared_to_Controls_and_Their_Expression_Levels_in_Microglia_Cells
Genes (92): NDUFA13, ATP5MG, WSB1, REX1BD, ATP5MJ, SF1, MAT2A, ARL6IP4, DDAH2, HNRNPA0, MTLN, SNRPN, PET100, ANKRD11, BTG2, H1-10, MCL1, NABP1, STMP1, ALDOA, PABPC4, ATP5PB, SERTAD1, ATP5PF, CCDC85B, NFKBIZ, FUS, EIF4A1, INTS6, DNAJB1, TMEM256, BRD2, EIF3L, HSPA1A, PCF11, PTGS2, ATP5ME, ATP5MF, ATP5F1B, CEBPB, PGAM1, TRIB1, NOP53, H3-3A, CIRBP, KDM6B, ARPC1B, ATP5MC2, ATP5F1D, RSRP1, BASP1, ATP5F1C, ATP5MC3, NDUFB8, MMP24OS, HSPA1B, ATP5F1A, SRSF2, VAMP2, EGR1, PPP1R15A, TMBIM4, KLF2, ATP5F1E, RTRAF, NR4A1, FAM53C, IER2, CCNL1, ATP5IF1, KRTCAP2, PLK3, TUBB4B, TRIR, PSMA2, ATP5MC1, JUND, ATP5PO, DDIT3, POLR2J3, MAFF, FKBP8, PCSK7, ATP5PD, RHOB, RTF2, CSRNP1, ATP5MK, PFKFB3, HMGN2, MIDN, SELENOH

Column: Table_9.xlsx-Sheet_1-Supplementary_Table_9_UpSet_Plot_Data_Showcasing_Intersection_of_Genes_Identified_Across_All_Analytical_Algorithms
Genes (16): H2AC17, H2AC13, KMT2A, H2AC8, H3C15, METTL14, RBBP5, H3C13, H2AC4, H2AC16, H2AC15, H2AC6, PSIP1, H3C14, H2BC12, H4C6
